Paper: PMC7718032
Gene lists read by software from the paper's tables and supplementary files (Rummagene). Names were converted to human gene symbols, whatever the organism studied; row order is not kept.

Column: Table_1.docx-3-Gene; fnagi-12-603849.nxml--Gene
Caption: a variety of herbicides, pesticides, insecticides, fertilizers, heavy metals and industrial chemicals (summarized in **Supplementary Table 1**)  Click here for additional data file
Genes (10): PGLYRP2, PGLYRP4, MUC2, MUC1, TLR4, TLR1, CLDN4, CD14, TLR2, CLDN2
